Paper: PMC11552398
Gene lists read by software from the paper's tables and supplementary files (Rummagene). Names were converted to human gene symbols, whatever the organism studied; row order is not kept.

Column: 13059_2024_3434_MOESM5_ESM.xlsx-Table_S4-Table_S3_Top_100_markers_for_each_leiden
Genes (95): PRF1 PPP2R2B HOPX DOCK10 DPYD TANK HLA-B APOBEC3G DOCK8 CCL5 RB1 ID2 PTPRC TNFSF14 IL2RG CDC42SE2 CD2 RCBTB2 SFMBT2 CTSC ATXN1 MBNL1 GZMK STAT4 GZMH RESF1 AHNAK EML4 GZMB ARL4C PRKCQ FYB1 MDFIC GNPTAB CD8A SYNE1 MYO1F CST7 AOAH KLRK1 GZMA CD44 HLA-DQB1 SOS1 HLA-E GRAP2 PLEK THEMIS CD52 CCL4 ARHGAP25 RASGRP1 ITM2B SH3BGRL3 LPAR6 ANTXR2 STK17B CTSW ANKRD12 RNF213 IKZF1 GZMM NKG7 ITGAL GNLY PRKCA SLFN5 HLA-DRB1 MT-ATP6 SAMD3 SLAMF7 RABGAP1L LCP2 TPT1 HCST CDC14A IQGAP2 TC2N KLRD1 PRMT2 HLA-A IKZF3 CD96 CBLB SKAP1 TXNIP KAT2B PPP3CA TGFBR3 BCL2 MSN ARAP2 PARP8 PIP4K2A AKAP13

Column: 13059_2024_3434_MOESM5_ESM.xlsx-Table_S4-Unnamed_1
Genes (95): TNFSF14 CRIM1 PTMS ATP8B4 CCL4 SLAMF7 HLA-DQA2 KIR2DL3 RCBTB2 STK17A PLEK RABGAP1L FYN SFMBT2 GZMH RNF213 ITGB2 VAV3 CYRIB IQGAP2 KLRG1 ID2 TLN1 APOBEC3G CD96 MSN CST7 KLRK1 HCST GZMK RAB8B CTSC STK17B ITGAL HLA-DRB1 MT-ATP6 HLA-DQB1 AHNAK UTRN RUNX1 NKG7 SKAP1 RB1 RIN3 PTGDR TIGIT CTSW ARHGAP18 PRF1 TANK ITM2B EFHD2 LPAR6 AOAH PARP8 PITPNC1 MBP ZBTB38 FCGR3A HERC1 TPT1 GNPTAB CD300A CEMIP2 GZMA GZMB MATK GNLY PYHIN1 PTPRC ARAP2 LYST FAM3C CD63 TYROBP NCR3 KLRC3 SYNE1 TC2N SRGN NCAM1 HLA-DQA1 NR3C1 PIP4K2A TOX PRKCH XCL2 IKZF2 HOPX SAMD3 IQGAP1 PPP2R2B KLRD1 CCL5 KLRC2

Column: 13059_2024_3434_MOESM5_ESM.xlsx-Table_S4-Unnamed_2
Genes (98): RPL39 SARAF NOSIP RCAN3 LDHB RPS13 RPL34 GYPC RPL14 GSTK1 RPLP0 NME2 RPL30 LEF1 FLT3LG PLAC8 CORO1B UBE2F KLF2 RPS15 EEF2 RPS3 LTB RPS28 LIMD2 FXYD5 RPS10 LRRN3 IL7R RPS5 EEF1B2 RACK1 RPL12 RPL8 CD55 RPS3A RPLP2 RPL22 RPL5 CD27 EEF1A1 RAMP1 RPL11 RPS26 RPL41 RPS4X RPL7A RPL24 RPLP1 BTF3 RPS27A RPL13 FAM13A MAL RPS24 RNASET2 RPL26 FAU AQP3 RPS12 RPS7 TMSB10 CCR7 RPL19 CYLD RPL29 RPL28 COX7C CD4 RPS14 RPS21 RPL36 LEPROTL1 RPS23 RPL6 EIF3K RPL37 BACH2 TRAT1 GIMAP7 PABPC1 RPL18 EEF1G RPS8 NACA TKT SELL RPS25 STAT1 RPS15A RPS18 RPL10 ISG20 FHIT RPL35A RPL18A UBXN1 RPL32

Column: 13059_2024_3434_MOESM5_ESM.xlsx-Table_S4-Unnamed_3
Genes (98): AURKB H2AC11 H2AC21 CDCA2 H2AZ2 TMPO H4C8 UBE2S H1-2 H2AC14 KIF11 H1-5 H3C2 SAC3D1 CDK1 NDC80 H3C7 TUBB H2AC12 DLGAP5 CKS2 LSM4 CENPW HMGB2 ZWINT RRM2 H2BC18 KIF23 TUBA1C TK1 TPX2 MAD2L1 H2AZ1 SMC4 CDCA8 TYMS DTYMK H2AC13 SPC25 TUBA1B HMGB1 SLC25A5 HMGN2 CDCA5 ANP32E H1-3 H3C4 H3C10 ANP32B MKI67 H2AX TMEM106C ASPM PTMA ALYREF CCNA2 NEIL3 CENPM FBXO5 H2BC9 ESCO2 H3C8 CENPN PCLAF KIFC1 DHFR ANLN DDX39A RAD51AP1 NCAPG2 TUBB4B UBE2T CEP55 DIAPH3 H3C3 NUSAP1 HJURP H1-4 UBE2C TUBA4A CENPF CDKN3 H2AC17 PRC1 PHF19 BIRC5 TOP2A H2AC15 GTSE1 FTH1 H4C3 CDCA3 NCAPG PCNA STMN1 DUT CKS1B H2AC16

Column: 13059_2024_3434_MOESM5_ESM.xlsx-Table_S4-Unnamed_4
Genes (98): EEF2 IFITM1 RPL37 RPS14 THEMIS C20orf204 RFLNB RPS8 TAFA1 PDE3B EPB41 MAL RPS12 BACH2 SNTB1 TPT1 MLLT3 EEF1A1 RPS2 RPS15 CAPG LEF1 OXNAD1 XKR6 OTULINL LST1 CD7 TXK RPL15 PRKCB RPL13 RPL3 RIPOR2 CAMK4 MEAK7 RPL30 IGSF9B NAP1L4 LPGAT1 PDE4D RPL28 PAG1 NOSIP RPS19 STK17B KLF13 TIAM1 EVL SARAF NFKB1 FLT3LG RPL10 RPS9 CD52 MSI2 RPL18A RPS28 RPL5 IL7R CARS1 DOCK10 CCR7 SERINC5 RPL34 PNRC1 NELL2 MT-CO1 TXNIP NOP53 SATB1 ABCD2 GPR155 LRRN3 IFITM2 RPS27A RPL10A NACA CD8A PLAC8 RPL6 RCAN3 CD27 CD8B RETREG1 ISG20 SELL LTB EGLN3 RPL18 FXYD2 RPS27 ATM SLC25A6 CD55 PABPC1 AIF1 RPS24 RPS15A

Column: 13059_2024_3434_MOESM5_ESM.xlsx-Table_S4-Unnamed_5
Genes (98): CDCA5 H2AC20 NEIL3 CDCA8 H2AC12 HJURP H3C7 FBXO5 FAM111A H2BC9 SPC25 H3C2 PRC1 ATAD2 DLGAP5 FANCI MKI67 CKAP2L LMNB1 AURKB RAD51AP1 SMC4 H2AC17 TUBB H2AC11 HMMR TMPO H4C8 H3C4 CIT TUBB4B CENPF NCAPG GTSE1 SMC2 ECT2 TPX2 NCAPD3 RACGAP1 NUSAP1 H2AX H2AZ2 ANP32E DEK PCLAF DIAPH3 KIFC1 KIF4A TYMS H1-4 HMGN2 UBE2S NUF2 H3C8 RRM2 NDC80 ANLN ASPM E2F8 H4C4 TOP2A STMN1 PBK CDK1 CDCA2 MELK ZWINT NCAPG2 TUBA1B CKS1B KNL1 ESCO2 UBE2T CCNA2 HMGB2 H1-5 BIRC5 H2AC16 CENPE UBE2C HMGB1 H1-2 H4C3 TK1 CEP55 KIF23 EZH2 BUB1B POLQ H2AC14 KIF2C H1-3 CENPM H2AC13 KIF11 H2AZ1 KIF15 CLSPN

Column: 13059_2024_3434_MOESM5_ESM.xlsx-Table_S4-Unnamed_6
Genes (99): CKS2 BUB3 CENPW HMMR ARL6IP1 NEK2 GTSE1 KIF11 DDX39A ACTB RAN CCNB1 VIM STMN1 BUB1 LBR RAD21 COX8A CALM2 BIRC5 CENPF GLRX5 NUSAP1 CDCA8 UBE2S CCNB2 DCTN3 ACTG1 PLK1 HSPA8 PRR11 DEPDC1 EMC9 CALM3 CCNA2 KNSTRN NUDCD2 TUBB4B KNL1 KIF23 LGALS1 MKI67 ASPM DTYMK HMGB2 CEP55 ZNF706 ANP32E CDC20 PHF19 CDK1 MRPL51 CDCA3 DLGAP5 SGO1 CKAP2 TUBA1B ECT2 HNRNPA2B1 NUF2 MZT1 MAD2L1 KIF2C TUBB CENPA RPL39L LSM5 KIF20B TOP2A TUBA1A TROAP SGO2 H3-3B KIF14 CKS1B PTTG1 AURKB KPNA2 KIF4A TPX2 CDKN3 AURKA TMBIM6 TUBA4A RACGAP1 PRC1 SFPQ JPT1 HMGB3 HP1BP3 HMGB1 CENPE H2AZ1 UBE2C HMGN2 H2AZ2 UBALD2 SMC4 TUBA1C

Column: 13059_2024_3434_MOESM5_ESM.xlsx-Table_S4-Unnamed_7
Genes (96): MAF CDC14A RIPOR2 CD52 CTSH S100A10 TIMP1 RPL10 ERN1 YPEL3 RPL18 CD44 CD40LG SLAMF1 TXNIP AQP3 KLF2 PAG1 TPT1 CD4 CCDC107 SPOCK2 MAL EMP3 ITGB1 ISG20 GSTK1 ITGA4 HLA-E NOSIP EEF1A1 LIME1 RUNX2 TMSB4X RPL3 FXYD5 SH3BGRL3 TRADD OSTF1 RPL34 RABAC1 NDFIP1 IL10RA CORO1B MT-CO1 LIMS1 LTB S100A11 IL2RG RPS14 RPS28 OPTN CYLD CD37 S100A4 ARID5B TNFRSF1B RPL13 EEF2 ARL4C ANXA1 CYTH1 BTG1 MXI1 PHTF2 ARL6IP5 CMTM6 TRAT1 ARLN SLFN5 TNFRSF18 RNASET2 STK4 PNRC1 EGLN3 DOK2 IL7R NMRK1 TRAF3IP3 UQCRB B2M PBXIP1 IL32 S100A6 ATP6V1G1 CD28 SARAF TNFRSF4 SOS1 S1PR4 ICOS SAMSN1 ANKRD12 PHACTR2 LGALS3 MOSPD3

Column: 13059_2024_3434_MOESM5_ESM.xlsx-Table_S4-Unnamed_8
Genes (92): AHNAK HCST CD2 KLRK1 CTSW HTATSF1 CLEC2B NKG7 CCL5 CTSC HOPX IFITM2 TXNIP GZMM GPR171 S100A6 PTPN4 S100A4 SH3BGRL3 TRAF3IP3 LRRN3 CXCR3 CD63 CD8B JAML ITM2B HLA-A SLFN5 BCL2 LAPTM5 TIMP1 THEMIS CDC14A CD8A TC2N GZMA RPS27 PTPRC CD3G STK17B RCBTB2 MAL UBC PRMT2 RESF1 PARP8 SOS1 CD96 ANKRD12 TNFSF8 MT-ATP6 BTG1 ITM2C CD3D CD53 OSTF1 HLA-C LPAR6 ARL6IP5 CD3E IL10RA EMP3 CD48 DOCK10 MT-CO1 FYB1 PAG1 RIPOR2 HLA-E TMSB4X DOCK8 GRAP2 MSN SIT1 ITGA4 HLA-B SAMD3 LTB TPT1 SAMSN1 IL2RG SLAMF1 MDFIC IL32 CD226 OPTN KLF13 CD52 NELL2 B2M ANXA1 CYBA

Column: 13059_2024_3434_MOESM5_ESM.xlsx-Table_S4-Unnamed_9
Genes (98): GAPDH RACK1 RPL24 RPL7A RPL5 VDAC2 MT-ND4 RPLP0 DCTPP1 RPS7 RPL36 ECH1 C1QBP RPS3A PPA1 RPS15 PEBP1 RPLP1 NACA RPL29 HSPD1 TNFRSF4 NDUFB4 LDHB NDUFAB1 FAU CORO1B TOMM5 FABP5 EEF1G PDCD5 HINT1 NME2 RPL7 EEF1B2 RPL26 DUT CD40LG RPL32 OSM COX5B NDUFS5 NDUFV2 ATP5MC3 ATP5MC2 IL2RA CD4 UQCRH TXN PAICS SRI RPL22 RPS23 RSL1D1 HSP90AB1 RPL18 RPL30 RPL22L1 SRM PPP1R14B PRDX1 HSPE1 RPS3 ATP5PF RAN RPL12 RPS4X SNRPD1 NPM1 RPS8 RPS17 RPL19 RPL11 RPS26 RPL41 PRDX2 RPS28 RPL39 GSTK1 RPL35A LGALS3 CHCHD2 ATP5PO FTH1 RPL8 COX5A MRPS34 RPS18 RPS21 RPS13 GINS2 RPS5 BTF3 ABRACL TNFRSF18 YBX1 RPL18A RPL14

Column: 13059_2024_3434_MOESM5_ESM.xlsx-Table_S4-Unnamed_10
Genes (98): HLA-DPB1 NASP DNMT1 ATP5MC3 YBX1 PPIA SNRPE CDK4 H2AZ1 STMN1 CD8A SRSF7 MCM7 PTMA HLA-DPA1 HSPE1 SNRPD1 CTNNAL1 HNRNPAB RAN PCNA CD74 HMGN2 FABP5 HLA-DRB1 CHAF1A PTTG1 PARK7 HNRNPA2B1 DHFR DEK MCM4 SNRPF MCM3 CLSPN NME1 PPP1R14B RANBP1 HLA-DQA2 SIVA1 HLA-DMA SNRPB GGCT NAP1L1 DUT SNRNP25 POLA1 DTL PAICS RFC4 SLBP BATF3 ATAD2 SEM1 NPM1 HNRNPF BRIP1 CHCHD2 TXN FEN1 MSH6 MCM5 HLA-DRA TK1 GINS2 EBP MRTO4 DCTPP1 ODC1 RPA3 NUDT1 WDR76 HSP90AB1 CD8B CDCA7 CDC6 PDCD5 MCM6 PCLAF GSTP1 TYMS HELLS PA2G4 NUCLEOLIN PRKDC RPL35 PSMA7 DNAJC9 UNG CENPX LDHA HSPD1 DBI MCM2 GMNN CENPU EEF1E1 CHEK1

Column: 13059_2024_3434_MOESM5_ESM.xlsx-Table_S4-Unnamed_11
Genes (98): H2BC18 H4C3 TOP2A H2AX KNL1 RAD51AP1 PCLAF H2AC4 NUSAP1 TYMS KIF22 UBE2T AURKB MND1 CENPM H4C8 ANLN CDKN2D ESCO2 TK1 FBXO5 H3C10 SLC25A5 GTSE1 H2AC16 UBB H2BC3 DIAPH3 NCAPG2 ANP32B PTMA NDC80 HMGN2 H2BC9 CARHSP1 DUT TUBB H1-4 CDK1 HMGB2 CDCA3 H3C2 H2AC15 TUBA4A TMPO SPC25 MKI67 CDKN3 BIRC5 SAC3D1 H2AC21 NEIL3 H1-3 H3C8 CDCA5 H2AC13 CD8B H2AZ2 H3C4 CKS1B H2AZ1 KIF11 NUDT1 SMC4 SIVA1 UBE2C DTYMK H3C7 H2AC11 CKS2 ZWINT H1-2 H2AC14 NUCB2 H1-5 CENPW RRM2 CCNA2 TUBA1B DLGAP5 PCNA UBE2S HMGB1 PRC1 H2AC12 SMC2 CDCA2 H3C3 TUBB4B KIF23 CENPF MAD2L1 CDCA8 H2AC17 TPX2 ASPM STMN1 NCAPG

Column: 13059_2024_3434_MOESM5_ESM.xlsx-Table_S4-Unnamed_12
Genes (99): EEF1B2 STMN1 PSMB8 RPS3 RACK1 ATP5PF TXN RPL8 RPL28 RPS28 RPL30 CHCHD2 RPL39 RPS8 RPS6 RPS23 RPS18 PTMA RPL41 RPL7A PSMA2 HSP90AB1 ATP5F1D GYPC PRDX1 GPX4 RPL19 COTL1 H2AZ1 HSPD1 NACA RPS7 DCTPP1 SNRPD1 FAU DUT SLC25A5 EIF5A TMSB10 RPL32 RPL29 RPL14 RPS4X RPS13 RPS15 COX4I1 RPS5 LSM5 FABP5 RPL22 HMGA1 C1QBP RPS21 RPS15A UQCRH PPA1 RPLP1 SLC25A3 RAN PRDX2 PSME2 BTF3 LSM7 NME2 LDHB COX5A RPL12 ATP5MC3 EIF3K TYMS SNRPD2 RANBP1 GINS2 RPLP0 RPL18 AIF1 RPL26 RPS26 RPS24 HINT1 RPL11 COXFA4 NPM1 HSPE1 COX6C RPS12 GAPDH FTH1 LSM4 RPS3A RPL24 RPL18A ATP5MG MZT2B EEF1G RPL35A SELL YBX1 RPL5

Column: 13059_2024_3434_MOESM5_ESM.xlsx-Table_S4-Unnamed_13
Genes (92): ERI1 ZFP36L1 GZMA RORA PIP4K2A GNLY FKBP11 ELOVL6 TOX PHTF2 IFNGR1 GZMB GZMK KLRB1 ATP8B4 CEBPD ARHGAP18 RUNX1 RAB8B XCL1 NCAM1 HOPX CREM BTG2 PKM SH2D2A TXK APOBEC3G PTPN7 TNFSF10 PHACTR2 HCST SYTL2 ANXA1 TYROBP NCR3 DNAJC1 LYST PTPN6 NCALD CTSC KIF2A IKZF2 PIK3AP1 PLCB1 SLC4A10 SFMBT2 PTMS ID2 IVNS1ABP CCL4 IL2RB SLAMF1 CTSW CD40LG CCL3 PHLDA1 PLEK GPAT3 SRGN HPGD FASLG KLRG1 CCL5 CBLB CD247 LAG3 CRIM1 FAM3C TNF CD69 CKLF EFHD2 CSF2 ZBTB16 CCR1 CD96 IL18RAP NEK7 PRF1 CXCR6 CD63 IL12RB2 MYO1D NDFIP2 CST7 AOAH CLEC2B CELF2 PYHIN1 NKG7 DUSP6

Column: 13059_2024_3434_MOESM5_ESM.xlsx-Table_S4-Unnamed_14
Genes (94): HLA-DRA NACA RPS15A RPLP0 MZB1 IFI30 EEF1G HVCN1 COBLL1 RPL24 TSPAN33 LYN RFTN1 RPS23 MARCKSL1 RALGPS2 RPS7 SYNGR2 CD79B LARGE1 RPL18A RPL19 HLA-DMB MS4A1 PDLIM1 JCHAIN CD74 RPL41 CDK14 RPL39 SYNGR1 UQCRH SEC61B BANK1 RPL12 HLA-DPA1 HLA-DQA1 SYK RPLP1 RPL8 WDFY4 PIP5K1B TRIO RPL22L1 WARS1 SWAP70 VRK2 CD19 SPINT2 RPL29 HDAC9 TCF4 PKIG HLA-DMA RPS18 PLCG2 POU2F2 CD40 RPS13 HLA-DPB1 HLA-DQA2 CCL22 EBI3 TNFRSF13B RPL7A MEF2A HLA-DRB1 MEF2C BASP1 RPL11 CCDC50 FAU PAX5 SPIB NFKBIA EBF1 MTSS1 ARHGAP24 RPS5 RPL5 RPS28 HERPUD1 HLA-DQB1 RASGRP3 RPL14 CXCL10 CTSH CD79A VOPP1 RPL18 PSMB9 ACP5 NCF1 CD83

Column: 13059_2024_3434_MOESM5_ESM.xlsx-Table_S4-Unnamed_15
Genes (97): KLRC1 SFMBT2 TXK LYN KLRC2 FNDC3B GFOD1 EFHD2 TIGIT NCAM1 CCND2 NKG7 ITGAX NCALD RHOC GNPTAB CYRIB KLRB1 FCGR3A IGFLR1 CKLF CST7 XCL2 LIM2 IFNG TNFSF10 GOLIM4 TNFRSF18 CTBP2 LAT2 PTGDR CXXC5 KLRD1 PLEK ID2 CCL4 TRIO SYK CD63 LYST CTSD EOMES KCNQ5 TOX ZBTB16 PLAAT3 KLRC3 DPF3 SEC14L1 CCL5 RIN3 TBXAS1 KIR2DL4 PLCG2 TYROBP CAMK1 CLEC2B SH2D1B CTSW IL2RB PHLDA1 HOPX GZMB IGFBP7 SERPINB1 BNC2 PIK3AP1 AOAH NCR1 CD247 FAM3C FCER1G MCTP2 GEM HAVCR2 SLC1A5 ARHGAP9 SETBP1 PRF1 SRGN GSTP1 NDFIP2 FASLG CCL3 CYRIA CEBPD DTHD1 RAMP1 LAIR2 GNLY ATP8B4 BST2 APOBEC3G HIPK2 KIR2DL3 SKAP2 BHLHE40

Column: 13059_2024_3434_MOESM5_ESM.xlsx-Table_S4-Unnamed_16
Genes (91): PRKCA DPYD ITK LPAR6 SLFN5 LTB GZMK NKG7 CDC14A SOS1 LCP2 INPP4B CD8A ATXN1 PRMT2 MBNL1 IL2RG SH3BGRL3 ITM2B HLA-E ANTXR2 THEMIS TXNIP MDFIC ITGAL EML4 ID2 RPS27 TGFBR1 STK4 DOCK8 PTPN4 ARHGAP15 HCST ARL4C ATM RCBTB2 ITGA4 CD52 GRAP2 MSN KLRK1 ANKRD12 TC2N PAG1 SKAP1 HTATSF1 CD44 CDC42SE2 BCL2 N4BP2L2 PTPRC RASGRP1 CTSC PDE7A STAT4 CD96 GZMM RABGAP1L RESF1 TNFSF8 CBLB SYNRG SYNE1 AOAH MYO1F STK17B SAMD3 ARAP2 DOCK10 HLA-A IKZF1 HLA-B ANKRD44 MT-ATP6 AHNAK PARP8 GZMA SYNE2 TPT1 BCL11B RIPOR2 IQGAP2 CD2 CCL5 KAT2B ST6GAL1 ARHGAP25 FYB1 DDX5 RB1

Column: 13059_2024_3434_MOESM5_ESM.xlsx-Table_S4-Unnamed_17
Genes (100): SET DEK TMSB4X HNRNPA2B1 TPX2 GSTP1 H2AC14 TRIR H2AZ1 H2AX H3C8 UBE2S FTH1 H3-3A PFN1 CALM3 H3C7 SH3BGRL3 NUCKS1 TYMS H1-4 LDHA RPL21 TOP2A PTMA MYL6 COX8A TUBB H2AC16 RPL27 ATP5F1E CHCHD2 HMGB1 H3C2 HNRNPA3 NUSAP1 H2AC13 UBB ACTB H2AC17 RPS29 H4C3 PTGES3 HSP90AA1 CBX3 MZT2B HNRNPAB ENO1 H1-3 STMN1 MKI67 LCP1 H2AC12 CARHSP1 CKS2 SPC25 SIVA1 DLGAP5 PPDPF KIF11 CKS1B H2AC4 RPL23A CORO1A H3C4 H3-3B UBE2C H1-5 HMGB2 UBC EIF4A3 RRM2 SNRPB CRIP1 TPT1 ANP32E GNG5 CALM1 HMGN2 TUBA1B CCL4 YWHAZ TUBB4B CFL1 PCLAF YWHAH H1-2 H2AC11 SRSF3 TPM3 H2AZ2 DBI MT2A H2AC20 TMPO CALM2 H2BC9 ANP32B PPIA H4C4

Column: 13059_2024_3434_MOESM5_ESM.xlsx-Table_S4-Unnamed_18
Genes (97): ICAM3 GZMB IL32 DYNLL1 KRT7 ITM2B HNRNPH1 GZMA HOPX IGFLR1 CLIC1 C1orf56 CD3E B2M HLA-DQA2 LAPTM5 CYBA TYROBP TPT1 XCL1 EMP3 XCL2 GABARAP HLA-DRA PRF1 CD37 CD52 RHOC MYL12B KLRB1 HLA-B AGTRAP ALOX5AP IFITM2 CISH CCL4 CD99 ARHGDIB FXYD5 HLA-C SEPTIN1 KLRC2 CCL3 CD63 GZMH NCOR2 CCL5 GNLY CD74 CCL4L2 LSP1 MYL12A ARPC3 HLA-DQA1 SH3BGRL3 HLA-DRB1 SSR4 RPS19 SERF2 NCR3 ZNF683 DYNLRB1 EDF1 BCL7C CTSW CFL1 CAPG ABI3 RPSA MATK CORO1A CD2 MYL6 CST7 CSNK2B LAIR2 CD7 CD3D HIGD2A CD81 LTA GZMM RPL23A GZMK LIMD2 RPL21 CXCR3 TNFSF12 HLA-A SRGN HLA-DQB1 UBC ATP5F1E PFN1 HCST NKG7 RPL10A
